Paper: PMC3750115
Gene lists read by software from the paper's tables and supplementary files (Rummagene). Names were converted to human gene symbols, whatever the organism studied; row order is not kept.

Column: v1.xml-Table_1-Gene_names
Genes (11): TERT, LIN28A, CDX2, H6PD, EOMES, SOX2, POU5F1, KLF4, NANOG, FOXD3, HAND1

Column: v1.xml-Table_2-Unnamed_0
Genes (19): ISL1, GATA4, SALL4, NANOG, EGF, EPB41, LRIG1, SLAIN1, ZNF483, HGF, POLR3G, PRDM14, LIFR, COL3A1, CAV1, GATA2, IGF2, KRT8, GATA3
